Source: Rummagene, which extracts columns of genes from supplementary tables. Genes are given as human symbols even where the study used another organism, and not in the table's order.

Genes (5): BCL2, BCL6, CD5, MME, PAX5
Column: PRCA-14-1900091.nxml--Antibody
Caption: ROC analysis was carried out using RPPA analysis results (Figure 3b and Table **2c**)  Results of ROC analysisCD5CD10BCL6MUM1BCL2Ki‐67C‐MYC

Paper: PMC7003765
